Paper: PMC12373746
Source: Rummagene, which extracts columns of genes from supplementary tables. Genes are given as human symbols even where the study used another organism, and not in the table's order.

Column: 41598_2025_Article_16387.nxml-Table_1-Unnamed_0
Genes (9): NEUROD1, NME4, ACTB, IL21R, STAR, CFAP107, ELOVL3, RGS2, CBY2

Column: 41598_2025_16387_MOESM5_ESM.xlsx-Common_genes-Unnamed_2
Genes (890): ASB14, MEIOC, FA2H, TRIM42, TRPM3, SGO2, CLRN1, RIBC2, ANO9, ORC1, SMIM11, WDR64, FGG, AMHR2, ANGPTL5, FBXO47, LRRC63, LRRC74A, CXCL12, MEIOB, FGF2, MUC2, AHI1, DUSP18, ZC3H12A, WASHC2C, MYLK3, COA7, TCP11, CYP8B1, AGBL5, RNF212, FNDC3A, RGS14, H2BC17, CHD1L, APLF, PRSS12, BORCS6, CFAP206, PHC1, AGBL3, MORN2, C1QA, ITGA1, TESMIN, CIMAP3, CKMT2, TBX3, KNSTRN, PDIA4, CEP41, HNRNPDL, PLA2G4A, PRR19, ZMYND10, COLEC12, CENPQ, KIF18A, CHRM5, FOLR1, SPDYA, MTCL3, STK11, LITAF, ITGA11, HIC1, PRR22, FAM135A, CAMKK1, TUBB1, ARHGDIB, KIT, MARVELD1, EFHD1, IFFO2, CEP126, C10orf67, SCG5, DRC2, CTPS2, FHAD1, CSPG4, POLD3, RBM34, C11orf91, SPARC, PIAS1, DNER, REDIC1, MGST3, ODAD4, FBXO48, CFAP97, MIEF1, JMJD1C, NRP2, PP2D1, IQCK, LHX2, E2F8, BBOF1, TTC34, EFHC1, KIF2C, POLN, NID1, DPCD, HHIPL2, KIAA0825, TGFB3, RPGRIP1L, KRT71, LAMB2, CFAP43, SEC61G, NME5, PPIB, OGDHL, PIBF1, SOX6, KIF24, SCN2A, TRIM37, ESR1, ACSS2, CFAP61, XAF1, LHX9, CERS6, HSPB1, LPXN, MLF1, TICRR, SLCO4C1, PPP2R3A, TMEM119, DNAH8, LRRC46, C8orf88, GPR61, SDR42E2, SLC6A6, PAM, SASS6, SCN4B, CCDC13, VWCE, RDX, WDR27, CENPU, SENP2, RIPPLY3, BAZ1A, APP, GBP7, TEKT5, EFCAB11, PTBP3, STK36, RAD51AP2, ACACB, CCDC77, STKLD1, TSGA10, DCDC1, CTSH, SLC31A2, FBXO43, CRYBA1, ZC2HC1C, CCDC69, TOP1MT, ROM1, PRSS55, AKNAD1, ENO4, DBF4B, EXO1, LRRC7, IFT81, MAP3K19, FANCD2OS, COL6A2, TMSB4Y, CCDC63, B3GLCT, JAM3, RSPH3, MGLL, REEP6, PEAR1, ZAR1L, TRAK2, CIMIP2A, CCNA1, FSIP1, DNAH14, SLX4IP, RBM43, CD74, ATP2B1, MYO3B, CFAP91, EFHC2, FAM229A, TPM3, HK3, ARHGAP19, SLC46A2, TOLLIP, WDR17, CELF3, FKBP11, ALKBH5, KIF2B, CCDC146, SHISA5, EFCAB6, MAK, COL16A1, PITPNM1, BRINP1, PKDREJ, EFHB, PLEKHA3, KNL1, ANXA7, SPOCK1, SPATA17, LMBR1, SPC25, DDHD2, KAT14, CSRNP3, GMPR, SERPINH1, FBN2, CEP104, ANAPC10, GLCCI1, SNTB2, KMT5C, KCTD18, ZPBP2, KDM3A, IQCN, LRRC23, GLT8D1, GKAP1, CKLF, ACTL9, FBXW10B, MYF5, TUBB4B, TTC32, JADE1, AMDHD2, TTC12, ARMC5, CLMP, TMEM52, SYCE3, ENC1, DNAI1, DNAI3, ELAPOR1, RAP2C, SPATS2, KIF18B, COL6A1, HCLS1, P2RX1, MANBA, CDH1, ERI1, TPPP2, MMAA, CASR, ENPP4, SPACA1, MGME1, ETS1, MIXL1, GPR160, CFAP100, TSSK3, SYCE2, GMCL1, GFI1, CFAP54, SYCP2, CDK6, RAD52, TNKS, CPAP, UBXN10, DNAH12, BCL2, SCLT1, RCAN1, CLCNKB, CALHM2, CCDC27, CFAP90, CCDC89, GPR155, ZCCHC24, DNAH7, CDCP2, DNAAF8, TXN, SIMC1, RUNDC3A, CDH11, MEGF6, RMI1, CFAP69, CKS1B, DLEC1, PTPN5, DYNLT2, RASSF2, DIAPH2, PLOD1, DNALI1, PMFBP1, PCSK4, SYT14, SGSM3, DUSP15, AKAP14, GGNBP2, YDJC, POPDC3, SLC4A3, FXYD6, ENTPD5, GHRH, GJB6, MDH1B, RBMS3, TBX1, DNAAF11, CDC20, KATNAL2, DENND3, MTTP, BBS12, HYLS1, DRC1, DRC9, SENP7, NDP, ALCAM, SMC6, ABHD17B, SLC24A5, TWIST2, VWA3B, CA2, BCAR3, CIMIP4, ARMC3, TCEA2, TSNAXIP1, ACRBP, NME8, SPATA4, CENPM, ACBD7, GK, ROMO1, ITIH3, UBXN11, SRD5A1, EDNRA, ANKEF1, ZNRF4, SPAG17, AAMDC, TTLL10, NPC2, CFAP58, HMGN1, ADCYAP1, LRRC9, ITGA2, FAM81A, RAD21L1, ELL2, SGSM2, UBOX5, CEP170, NADK2, NKX2-4, PRR11, VCPIP1, SLIT1, KIRREL3, MINAR1, TUBA4A, ENKUR, CAPN8, ZBTB1, ANKRD34B, JOSD1, CCDC110, DRD1, HNMT, INHA, VIPR1, TPPP3, DEUP1, PPARG, SDK1, EYS, TNFSF13B, TMEM17, CFAP99, ADGRG2, CBY2, CATIP, CXorf65, ANLN, CFAP221, TRPS1, BRSK2, CCR9, ARMC2, FHDC1, UBN1, PCYT1B, SPATA16, XRRA1, ENTPD4, DNAI4, DPYS, CCDC122, SYTL2, H2AB2, GEMIN6, SNX16, MEIG1, MRPL55, ARAP3, POPDC1, SCG2, PDXP, HYDIN, SLC19A3, RHOF, LRRC72, CENPC, IKBIP, ARMH1, DNAJB8, INTS11, TMSB15B, CNDP1, PRDM4, GNG4, NACAD, RGS2, ECE1, DMC1, ECM2, PDCD2, TEX12, EFCAB7, VPS18, WDR54, FGF10, OAF, SAXO5, RSPH10B, CALD1, PIK3R3, EFCAB5, TEKT1, CCDC83, CCDC178, ARPC1B, UBE2C, DLC1, LZTFL1, RGSL1, CTSS, ADAMTSL2, ARHGDIG, PLK4, SPAG5, SPATA1, CCDC57, CFAP184, SOWAHD, RAD9B, CFD, STYX, MTMR9, KCNK16, CHRNB2, BCL2L10, PITX3, LAMC3, PRLR, CDKN3, DNAAF2, FOXO6, PFN3, ANKFN1, SLC75A1, FGB, INTS1, FBXO16, LEF1, CCNB3, ANKRD13C, TMEM14C, HTRA3, MYOF, SMOC2, SENP8, NEFH, NUP42, FANCD2, EFCAB3, RSPH14, MYOC, UNC5D, GALNT9, FUT6, LAMA4, RAP2B, ARHGEF5, CEP85, DRC3, IL1RAPL2, CKB, NEK10, COL1A1, DRC10, DRC11, TMSB4X, AURKA, BRD3, WEE1, TLR5, MOK, RHAG, MAPRE3, SEC24D, WDR19, CDH3, LHFPL4, STAMBPL1, HSF5, SPTSSA, RASAL1, NUSAP1, DBNDD1, ABCB5, BMF, ARHGEF1, MORC2, SLCO1B1, COQ2, MYBL1, PIMREG, OSBPL1A, COQ10A, SLC25A40, SOX30, DNAH17, COL4A5, SPAG8, CFAP44, DRC4, CENPI, KCTD19, FBXL13, ARL14, FBXO39, MYPN, LAPTM5, ITIH5, CFAP126, IL33R, KIF1A, VAV3, CAPZA3, PANK4, TFAP2A, PDZRN3, PPP1R42, MCF2L2, SMAD5, CFAP107, UPF3A, ENOX1, PAX4, IFNAR2, ATP1B4, WDR35, RBM44, FAM178B, IFITM5, AP4S1, DYDC1, CARNS1, HASPIN, SLC22A5, DNAH1, PRDM14, STYXL1, FBXO15, SUSD2, MYL6, PDK3, ZC3H3, FOXS1, SCNN1B, ERN2, PCDH19, PDGFRA, BICD2, SMIM9, ARID3A, RYR3, PRKAB2, MRTO4, KLHL10, ELOVL3, BAHD1, GMPS, ZNF609, COL4A6, ESCO1, FOXN4, CFAP77, PIERCE1, CCDC60, C2CD3, PKD2L2, SAMD15, PDE5A, PRKG1, CNGA3, COL6A3, SKIDA1, LIPI, STMN4, CKAP5, CREM, SLC26A8, C9orf85, RFX2, SDC2, RFX6, ONECUT1, FGF14, BRAT1, SMKR1, DYRK3, SLC11A1, GRIN3A, SNX8, GNLY, ANKRD55, TTC6, CHSY3, MAPKBP1, PROX2, GMNC, ANKRD12, CCDC157, NR2F1, DGKG, ADGB, GSTO1, MANSC4, POSTN, CYP27C1, ZP4, TEKTIP1, CYB5R3, CRISPLD2, RESF1, PIGL, PLEKHO2, CCDC180, STMND1, PLCZ1, CFAP65, TPX2, FHIP2B, ADH1C, FBXO34, GATM, EMILIN1, GABRR3, CENPT, COL28A1, WWC2, CCDC181, YPEL1, ZMYND12, SAXO1, MPP7, CD34, ACVR1B, TRPM1, CKS2, BLTP2, INCENP, MORN3, KIF6, CEP57L1, DICER1, THSD7A, GSTA2, SENP1, ZDHHC1, GAS2, EEPD1, FGFR1, CFAP161, NPHP4, TUBA4B, KCNU1, TRMT10A, SPMIP7, ODAD2, DRC7, PARD6A, DCN, NR1D2, CFAP92, BHLHE41, BCCIP, LYSMD2, MCM10, TEKT3, TMEM63A, CIB3, TEKT2, PLAT, SCTR, MYO1H, SPATA22, C16orf96, DYNC2I2, RSPH9, DNAAF6, TTLL2, KIF27, RNF138, POC5, ADAM15, KPNA6, DNAJB13, NME4, CLIC6, MYLK, SLC8A2, ACYP1, MFAP2, CDADC1, TOP2A, LIN9, MEOX2, ICA1, RACGAP1, ZBBX, MEI1, PHYHIPL, DPYSL4, PAK5, OXCT1, RIC3, TLL2, KATNB1, FPGT, FOXJ1, RPE65, LRATD1, BCORL1, TGFBI, DYNC2I1, UPB1, CCDC42, SLIT3, TCFL5, GPLD1, HPCAL4, DYSF, CCDC102B, SLC51B, KIF20B, TMEM170B, ARHGEF6, HSPB9, RNF32, MXI1, IFT80, AK9, RGS8, CYP2W1, PASK, ORMDL2, CFAP74, EFCAB10, LRRC17, HPD, UBE2J1, ANKRD22, RAB30, LCA5, DLGAP5, SKOR1, SIAH2, CEP19, OSBPL10, DCPH1, TERB1, IFT46, TMTC1, NATD1, NAAA, PLCB4, DES, BEST1, HIVEP2, FAM184A, CCDC39, DNAI2, ATP11A, STOM, CDK5RAP2, RARRES2, LCA5L, DNAI7, HEPACAM, DRC5, SH3GLB1, TRPV6, CAND2, MORN5, MMP2, DNAJC28, TACC1, TBR1, MINDY3, ERICH6, BOD1L1, ABTB2, PLS1, CPA2, CEP83, RD3, NEK2, TMEM123, TSHB, TTLL7, IQCH, TMPRSS12, ADGRG1, CFAP251, ARHGAP11A, USP32, NFAM1, PROK2, WDR82, ROBO3, BTD, NAPEPLD, SAP30, VIL1, PPIL6, RTTN, DEPDC1, AQP7, ANKRD60, SPATA6, ENTREP2, ETNK2, PRDM16, PIEZO2, AK8, TEKT4

Column: 41598_2025_16387_MOESM5_ESM.xlsx-Common_genes-Unnamed_5
Genes (5): ABCA4, FOXG1, SYNPO2L, APOA1, LY75

Column: 41598_2025_16387_MOESM6_ESM.xlsx-SYNCHsF3-Unnamed_4
Genes (37): SLC2A1, LOX, GATM, NRP2, SLIT1, SLC25A15, CKMT2, RASSF2, SLC31A2, SSTR2, NR1D2, RARRES2, CD47, PDGFRA, HNMT, VIL1, COL6A3, PLCB4, INHA, GNLY, CHAC1, SERPINH1, MMP2, CSRP2, SCTR, LHX2, P2RY6, MYF5, KIF18B, PMEPA1, LBX2, KATNB1, SEC61G, YWHAH, RAB8A, PCDH10, KLF11

Column: 41598_2025_16387_MOESM6_ESM.xlsx-SYNCHrF3-Unnamed_4
Genes (194): ULK3, ANXA6, ACTN4, LAMB2, SSR3, ENG, NFIA, IGF2, CAMK2A, APP, PTGER3, LHX9, INHA, HIF1A, TMEM17, SYTL1, MET, ST3GAL3, NOC4L, MSRB1, TESC, DPYSL4, SYNM, BCL2L10, FSCN1, TNFSF13B, OAF, NRP2, RYR3, KAT7, HSPA9, TBX3, COL2A1, LHX1, MITF, HIC1, CHRNB2, RAX2, BCL2, PAK1, PEX2, POR, UBN1, PTPRG, SUMO1, S100A6, SOX9, CBX4, AFAP1, PPAT, NSMCE2, PLEKHJ1, NCALD, KIF3B, GRP, ALDOC, ZNF609, ID1, HK1, NEK6, PITPNB, MAB21L2, CRYAA, STK11, P2RX1, JMJD1C, SMAD5, LEPR, TCF12, MMP2, CMKLR1, COL5A1, GYG1, GLI1, ITGB5, MKRN3, HSPB2, ALKBH3, PRKAB2, ETS1, DRG2, KPNA6, DACT1, SIGMAR1, SPAG6, FYTTD1, PRELID3A, TIAM2, CYP17A1, PRKAB1, STAR, SEMA7A, FKBP5, ALAS1, PLCB4, XKR8, SLC4A2, KIF18B, TGFBR3, PSAP, ECE1, GRB10, FZD7, HNMT, CYGB, RASD1, CRYBA1, IL12RB2, SULT1B1, PMP22, TMEM53, PDIA4, CISH, TMSB15B, FGFR1, STMN1, GPX3, KNSTRN, LHX2, LEF1, PDZD11, SATB1, CENPI, HSPB1, CYP11A1, FTH1, COL6A3, AANAT, SREBF1, TWIST2, FOXJ1, ARHGEF6, CNDP2, AAR2, CEP19, CKS1B, GATA4, FXYD6, MEIS1, SALL4, FNDC5, PDGFRA, LY75, ZFP92, NPC2, GNLY, BAHD1, ANAPC10, SCTR, SLC19A1, ANTKMT, SEC61G, SLC31A2, MYL9, PBK, MORN2, KATNB1, ADPRH, RARRES2, HSD17B7, NDEL1, PHYHIPL, SLC16A2, SLC35B1, SMAP2, CPT1A, CBY2, SDC2, FIBIN, ZBTB32, NME4, ZC3H3, TPM2, PLA2G4A, ATP1A1, MST1R, MBNL3, CISD1, NR1D2, TRPV1, TWNK, TAP2, NR5A1, SGK1, SERPINH1, ADD3, LMNB2, PHF21A, CANX, GATM, IGFBP4, CYTH1, BASP1, GFUS
